Source: Rummagene, which extracts columns of genes from supplementary tables. Genes are given as human symbols even where the study used another organism, and not in the table's order.

Genes (38): CST3 CTSL BAK1 CST2 NLRP1 BCL2L1 CST6 CASP1 BID CTSZ CTSV SERPINB13 BMF CLN6 CSTA CTSS BBC3 CTSK BAX CST4 CSTB HRK SIVA1 CTSB CTSH BAD CTSD BCL2L10 PMAIP1 BCL2L11 DIABLO CTSG CASP2 BCL2L2 BCL2 CTSC CTSE BIK
Column: medi-105-e46963-s001.xlsx-Supplementary_Table_6-node1

Genes (43): TP53BP2 BCL2L2 CTSF DIABLO RTL10 CTSS BAK1 CTSK CSTA CTSH CTSZ BID CTSV CTSW BECN2 BMF NLRP1 SERPINB13 CSTB BCL2L11 TMBIM6 CTSG CTSD CASP1 PMAIP1 XIAP CTSC BCL2L1 CST4 BCL2L10 BIK CTSO BAX LGMN PSAP BBC3 SERPINB3 SIVA1 BCL2 HRK CTSB CASP2 CTSL
Column: medi-105-e46963-s001.xlsx-Supplementary_Table_6-node2

Paper: PMC12778092
